Paper: PMC9549718
Source: Rummagene, which extracts columns of genes from supplementary tables. Genes are given as human symbols even where the study used another organism, and not in the table's order.

Column: main.nxml--Formula
Caption: performances.43 The estimated results of the VS for the bilosomal formulations are demonstrated in **Table 3**  Characterization of the prepared bilosomal vesicles (size, PDI, zeta potential, EE and Q72 h)F1F2F3F4F5F6F7F8F9F10F11F12F13F14F15F16
Genes (10): F9, F3, ATP5PF, F2, F5, F11, F10, F7, F8, F12
